Paper: PMC10806743
Gene lists read by software from the paper's tables and supplementary files (Rummagene). Names were converted to human gene symbols, whatever the organism studied; row order is not kept.

Column: mmc2.xlsx-Table_S23-Unnamed_1
Genes (9): HLA-DOB, HLA-DQA1, HLA-DQB1, HLA-DRA, HLA-DRB1, HLA-DRB5, PHF1, PSMB9, TAP2
